Paper: PMC7041720 (part 4 of 4)
Gene lists read by software from the paper's tables and supplementary files (Rummagene). Names were converted to human gene symbols, whatever the organism studied; row order is not kept.

Column: JEM_20191130_TableS2.xlsx-rectum-Unnamed_0
Caption: in the ileum, colon, and rectum segments when analyzed separately (Fig. 1, C–H; and **Table S2**)  Click here for additional data file
Genes (764): AAK1, ABCA5, ABCB1, ABHD17C, ABHD3, ABRACL, ACAA1, ACAA2, ACOX1, ACTB, ACTN4, ACVRL1, ADM, ADRA2A, AGPAT2, AHCY, AHCYL2, AHNAK, AKAP19, AKR1B10, ALDH1B1, ALDH2, ALDOA, AMN, ANAPC11, ANKRD9, ANP32B, ANP32E, ANPEP, ANXA13, ANXA4, ANXA7, AOC1, APLP2, APPL2, AQP1, AQP8, ARF3, ARFGEF3, ARHGAP11A, ARHGAP11B, ARL14, ARL4A, ARL6IP1, ARPC2, ASCL2, ASF1B, ASPH, ASPM, ASS1, ATAD2, ATF3, ATOH1, ATP1A1, ATP1B1, ATP1B3, ATP2B1, ATP5F1A, ATP5F1D, ATP5F1E, ATP5MC3, ATP5MJ, ATP5MK, ATP5PB, ATP6V0D1, ATP6V1G1, AURKB, B2M, B3GALT5, B3GNT3, BBLN, BCL7C, BEST2, BEST4, BIRC5, BLOC1S1, BSG, BTG1, BTG2, BTNL3, BTNL8, BUB3, C11orf86, C12orf75, C19orf33, C1QTNF12, C1orf115, C8orf33, CA1, CA12, CA2, CA4, CA7, CAB39, CACNA1A, CACYBP, CADPS, CAMK2N1, CAP1, CAPN2, CARD16, CARHSP1, CASP7, CBX3, CBX5, CBX6, CCDC34, CCL28, CCNA2, CCNB1, CCNB2, CCND1, CCNI, CD164, CD177, CDA, CDC20, CDC42, CDCA3, CDCA7, CDCA8, CDH1, CDH17, CDHR5, CDK1, CDK18, CDK4, CDK6, CDKN1A, CDKN2B, CDKN3, CDT1, CEACAM1, CEACAM5, CEACAM6, CEACAM7, CENPF, CENPK, CENPM, CENPN, CENPU, CENPW, CEP126, CES2, CFDP1, CFL1, CFTR, CGN, CHCHD10, CHGA, CHGB, CHMP2A, CHMP2B, CHMP4B, CHP1, CHP2, CIB1, CIRBP, CKAP2, CKB, CKLF, CKS1B, CKS2, CLCA1, CLCA4, CLCN2, CLDN23, CLDN4, CLDN7, CLDN8, CLIC1, CLIC5, CLSTN1, CLTB, CMC2, CNN3, COL17A1, COTL1, COX5B, COX6B1, COX6C, COX8A, COXFA4L3, CPE, CREB3L1, CRIP1, CRYBA2, CST3, CTDSP2, CTNNA1, CTNND1, CTSA, CTSC, CTSD, CTSE, CTSS, CTSZ, CXXC4, CYC1, CYP2W1, CYP3A5, CYSTM1, DDAH2, DDT, DDX5, DEFB1, DEK, DEPDC1, DHFR, DHRS11, DMBT1, DNAJC9, DNASE2, DNMT1, DOK4, DSC2, DSG2, DST, DTYMK, DUSP1, DYNC2I2, EBP, EDN3, EGLN3, EGR1, EGR3, EID1, EIF1, EIF4EBP2, EMP1, ENTPD5, ENTPD8, EPAS1, EPCAM, EPHB3, EPS8, EPS8L2, ERBB3, ERBIN, ERGIC1, ESPN, ETHE1, ETS2, ETV1, EZH2, EZR, FABP1, FABP2, FAM162A, FBXL2, FBXO32, FBXW5, FCGBP, FEN1, FEV, FFAR4, FKBP1A, FKBP8, FLNB, FOS, FOSB, FOXA3, FOXM1, FRZB, FTH1, FTL, FUCA1, FXYD3, GABARAP, GBP3, GCG, GCH1, GCHFR, GCLC, GCNT3, GFER, GGCT, GGH, GINS2, GIPC1, GMNN, GNA11, GNAS, GNG12, GNG2, GNG5, GNPTAB, GPA33, GPRC5A, GPRC5C, GPX4, GSKIP, GSN, GTF2I, GTSE1, GUCA2A, GUCA2B, GUK1, H1-10, H1-2, H2AJ, H2AX, H2AZ1, H2AZ2, H3-3B, H4C3, HACD3, HADH, HDAC2, HELLS, HEPACAM2, HEPH, HES1, HES4, HHLA2, HIGD1A, HJURP, HLA-A, HLA-B, HLA-C, HLA-E, HLA-F, HMGB1, HMGB2, HMGB3, HMMR, HNF4A, HNRNPA2B1, HNRNPA3, HNRNPDL, HP1BP3, HPCAL1, HPGD, HRCT1, HSD17B11, HSD17B2, HSP90AA1, HSPB1, ID1, IER2, IFI27, IFITM2, IFNGR2, IGFBP2, IGSF9, IL2RG, IL32, ILF2, INAVA, INSL5, INSM1, ISG15, ITGB3BP, ITLN1, ITM2A, ITM2B, ITM2C, IVNS1ABP, JPT1, JUN, JUNB, JUND, KIF11, KIF20B, KIF22, KIF23, KIF5C, KIFC1, KLF4, KLF6, KLK11, KPNA2, KPNB1, KRT18, KRT19, KRT20, KRT8, KRT81, KTN1, LAMA1, LAMB3, LAMP1, LASP1, LBR, LDHA, LGALS3, LGALS9C, LIMA1, LIPH, LITAF, LMNB1, LMNB2, LMO7, LRP10, LRRC1, LRRC19, LRRC26, LSM3, LSM4, LSM5, LSR, LYPD8, LYZ, MAD2L1, MAL2, MALL, MAP1LC3B, MAPK3, MARCKS, MARVELD3, MCL1, MCM3, MCM5, MCM7, MDK, MEIS1, MEP1A, MGAT4B, MGLL, MIDN, MIS18A, MIS18BP1, MISP, MKI67, MLPH, MND1, MRPL51, MS4A12, MS4A8, MSLN, MT-ATP6, MT-CO1, MT-CO2, MT-ND3, MT-ND4, MT-ND4L, MT-ND5, MUC12, MUC13, MVP, MXD1, MXD3, MXI1, MYC, MYH14, MYH9, MYL12A, MYL12B, MYL6, MYLK, MYO15B, MYO5B, MZT2B, NAAA, NACA, NAE1, NASP, NBPF14, NBPF19, NCAPD2, NDRG1, NDUFB2, NDUFB9, NEDD4L, NEK2, NEURL1, NEUROD1, NFIC, NHERF1, NICOL1, NISCH, NKX2-2, NLRP1, NOP56, NOTCH2, NPDC1, NR2F6, NSD2, NUCB2, NUDT1, NUDT4, NUSAP1, OAZ1, OLFM4, OPTN, ORC6, OSTF1, OTOP2, P2RX4, PAFAH1B3, PAG1, PAICS, PAM, PAPPA2, PAPSS2, PAQR8, PARM1, PAXX, PBK, PBLD, PCK1, PCLAF, PCNA, PCSK1, PCSK1N, PDCD4, PDCD6IP, PDE4C, PDLIM1, PDLIM2, PERP, PEX26, PFN2, PHGR1, PHLDA2, PHLPP2, PI3, PIGZ, PINK1, PIP5K1B, PKIB, PKP3, PLA2G10, PLAC8, PLCD3, PLEKHJ1, PLK1, PLOD2, PLS1, POLD2, POLD4, POLR2L, PPDPF, PPM1G, PPP1CB, PPP1R14D, PPP2CB, PRAC2, PRAP1, PRC1, PRDX3, PRDX6, PROX1, PRPS2, PRR13, PRR15, PRR15L, PRSS23, PRSS3, PRSS8, PSCA, PSIP1, PTPRH, PTPRN2, PTPRO, PTTG1, PTTG1IP, PYGB, PYY, QPCT, RAB26, RAB27A, RAB3B, RAC1, RACGAP1, RAD21, RAD51AP1, RAP1GAP, RASD1, RBBP7, RBM47, RCAN1, REP15, RETREG1, RETSAT, RFK, RFX3, RGMB, RGS10, RHAG, RHOC, RHOF, RHOU, RHOV, RIMBP2, RIOK3, RNASE1, RNASEH2A, RNASEH2C, RPA3, RPS26, RPSA2, RRM1, RRM2, RSRP1, RTN4, S100A10, S100A14, S100A16, S100A6, SAMHD1, SAT1, SCG2, SCG3, SCG5, SCGN, SCIN, SCNN1A, SCNN1B, SDCBP2, SEC11C, SELENOK, SELENOM, SELENOP, SELENOW, SERINC2, SERPINA1, SEZ6L2, SFN, SGO1, SGO2, SH3BGRL3, SH3KBP1, SHROOM1, SIRT6, SIVA1, SKA2, SKP2, SLC16A3, SLC16A9, SLC17A4, SLC20A1, SLC25A23, SLC25A5, SLC26A2, SLC26A3, SLC40A1, SLC44A4, SLC4A4, SLC51B, SLC6A19, SLC6A8, SMC1A, SMC2, SMC4, SMIM14, SMIM22, SMOC2, SMPDL3A, SNRPA, SNRPB, SNRPG, SNRPN, SORL1, SOX4, SPATS2L, SPC24, SPC25, SPDEF, SPIB, SPINK4, SPINT1, SPINT2, SPPL2A, SPTBN1, SPTSSA, SQSTM1, SRI, SRSF2, SRSF3, SRSF5, SSRP1, ST14, ST6GALNAC1, STAP2, STK24, STMN1, STX3, SULT1A1, SULT1A2, SULT1B1, SYCE1L, SYT13, TACC3, TAGLN2, TAX1BP3, TCF7L2, TDP2, TECR, TFDP1, TFF1, TFF3, TFPI, TGOLN2, TIMP1, TJP3, TK1, TMBIM1, TMBIM6, TMCO1, TMEM127, TMEM176A, TMEM176B, TMEM37, TMEM45B, TMEM54, TMEM59, TMEM97, TMIGD1, TMPO, TMPRSS2, TMPRSS4, TMSB4X, TNFRSF1A, TNFSF10, TNIP1, TOMM40, TOP2A, TPM1, TPM3, TPRN, TPSG1, TPX2, TRIM31, TRPM6, TSC22D1, TSPAN1, TSPAN13, TSPAN3, TST, TTR, TUBA1A, TUBA1B, TUBA1C, TUBB, TUBB4B, TUSC3, TXN2, TXNIP, TYMS, UBC, UBE2C, UBE2S, UBE2T, UCN3, UCP2, UGP2, UNC5C, UQCR10, UQCR11, USP1, VAMP2, VAMP8, VAPA, VDR, VILL, VIPR1, VMP1, WEE1, XDH, ZBTB7B, ZG16, ZNF428, ZWINT

Column: JEM_20191130_TableS2.xlsx-rectum-gene
Caption: in the ileum, colon, and rectum segments when analyzed separately (Fig. 1, C–H; and **Table S2**)  Click here for additional data file
Genes (939): AAK1, ABCA5, ABCB1, ABHD17C, ABHD3, ABRACL, ACAA1, ACAA2, ACOX1, ACTB, ACTN4, ACVRL1, ADH1C, ADM, ADRA2A, AGPAT2, AGR2, AHCY, AHCYL2, AHNAK, AKAP19, AKR1B10, ALDH1B1, ALDH2, ALDOA, AMN, ANAPC11, ANKRD9, ANP32B, ANP32E, ANPEP, ANXA13, ANXA4, ANXA7, AOC1, APEX1, APLP2, APPL2, AQP1, AQP8, ARF3, ARFGEF3, ARHGAP11A, ARHGAP11B, ARL14, ARL4A, ARL6IP1, ARPC2, ASCL2, ASF1B, ASPH, ASPM, ASS1, ATAD2, ATF3, ATOH1, ATP1A1, ATP1B1, ATP1B3, ATP2B1, ATP5F1A, ATP5F1D, ATP5F1E, ATP5MC1, ATP5MC3, ATP5MG, ATP5MJ, ATP5MK, ATP5PB, ATP6V0D1, ATP6V1G1, AURKB, B2M, B3GALT5, B3GNT3, B3GNT7, BANF1, BBLN, BCL7C, BEST2, BEST4, BEX3, BIRC5, BLOC1S1, BSG, BTF3, BTG1, BTG2, BTNL3, BTNL8, BUB3, C11orf86, C12orf75, C19orf33, C1QBP, C1QTNF12, C1orf115, C8orf33, CA1, CA12, CA2, CA4, CA7, CAB39, CACNA1A, CACYBP, CADPS, CAMK2N1, CAP1, CAPN2, CARD16, CARHSP1, CASP7, CBX3, CBX5, CBX6, CCDC34, CCL28, CCNA2, CCNB1, CCNB2, CCND1, CCNI, CCT2, CD164, CD177, CD24, CDA, CDC20, CDC42, CDCA3, CDCA7, CDCA8, CDH1, CDH17, CDHR5, CDK1, CDK18, CDK4, CDK6, CDKN1A, CDKN2B, CDKN3, CDT1, CEACAM1, CEACAM5, CEACAM6, CEACAM7, CENPF, CENPK, CENPM, CENPN, CENPU, CENPW, CEP126, CES2, CFDP1, CFL1, CFTR, CGN, CHCHD10, CHGA, CHGB, CHMP2A, CHMP2B, CHMP4B, CHP1, CHP2, CIB1, CIRBP, CKAP2, CKB, CKLF, CKS1B, CKS2, CLCA1, CLCA4, CLCN2, CLDN23, CLDN4, CLDN7, CLDN8, CLIC1, CLIC5, CLSTN1, CLTB, CMC2, CNN3, COL17A1, COTL1, COX4I1, COX5B, COX6A1, COX6B1, COX6C, COX7C, COX8A, COXFA4L3, CPE, CREB3L1, CRIP1, CRYBA2, CST3, CTDSP2, CTNNA1, CTNND1, CTSA, CTSC, CTSD, CTSE, CTSS, CTSZ, CXXC4, CYBA, CYC1, CYP2W1, CYP3A5, CYSTM1, DDAH2, DDT, DDX5, DEFB1, DEK, DEPDC1, DHFR, DHRS11, DMBT1, DNAJC9, DNASE2, DNMT1, DOK4, DSC2, DSG2, DST, DTYMK, DUSP1, DUT, DYNC2I2, EBP, EDN3, EEF1A1, EEF1B2, EEF1G, EEF2, EGLN3, EGR1, EGR3, EID1, EIF1, EIF3D, EIF3E, EIF3H, EIF3K, EIF3L, EIF4EBP2, ELAPOR1, EMP1, ENTPD5, ENTPD8, EPAS1, EPCAM, EPHB3, EPS8, EPS8L2, ERBB3, ERBIN, ERGIC1, ESPN, ETHE1, ETS2, ETV1, EZH2, EZR, FABP1, FABP2, FABP5, FAM162A, FBL, FBXO32, FBXW5, FCGBP, FCGRT, FEN1, FEV, FFAR4, FKBP1A, FKBP8, FLNB, FOS, FOSB, FOXA3, FOXM1, FRZB, FTH1, FTL, FUCA1, FXYD3, GABARAP, GAPDH, GBP3, GCG, GCH1, GCHFR, GCLC, GCNT3, GFER, GGCT, GGH, GINS2, GIPC1, GMDS, GMNN, GNA11, GNAS, GNG12, GNG2, GNG5, GNPTAB, GOLM1, GPA33, GPR15LG, GPRC5A, GPRC5C, GPX2, GPX4, GRN, GSKIP, GSN, GSTP1, GTF2I, GTSE1, GUCA2A, GUCA2B, GUK1, H1-10, H1-2, H2AJ, H2AX, H2AZ1, H2AZ2, H3-3A, H3-3B, H4C3, HACD3, HADH, HDAC2, HELLS, HEPACAM2, HEPH, HES1, HES4, HHLA2, HIGD1A, HJURP, HLA-A, HLA-B, HLA-C, HLA-E, HLA-F, HMGA1, HMGB1, HMGB2, HMGB3, HMGN1, HMGN2, HMGN3, HMMR, HNF4A, HNRNPA1, HNRNPA2B1, HNRNPA3, HNRNPDL, HP1BP3, HPCAL1, HPGD, HRCT1, HSD17B11, HSD17B2, HSP90AA1, HSP90AB1, HSPB1, HSPD1, ID1, IDH2, IER2, IFI27, IFITM2, IFNGR2, IGFBP2, IGSF9, IL2RG, IL32, ILF2, IMPDH2, INAVA, INSL5, INSM1, ISG15, ITGB3BP, ITLN1, ITM2A, ITM2B, ITM2C, IVNS1ABP, JPT1, JUN, JUNB, JUND, KCTD12, KIF11, KIF20B, KIF22, KIF23, KIF5C, KIFC1, KLF4, KLF6, KLK1, KPNA2, KPNB1, KRT18, KRT19, KRT20, KRT8, KTN1, LAMA1, LAMB3, LAMP1, LASP1, LBR, LCN2, LDHA, LDHB, LEFTY1, LGALS2, LGALS3, LGALS9C, LIMA1, LIPH, LITAF, LMNB1, LMNB2, LMO7, LRP10, LRRC1, LRRC19, LRRC26, LSM2, LSM3, LSM4, LSM5, LSR, LYPD8, LYZ, MAD2L1, MAL2, MALL, MAP1LC3B, MAPK3, MARCKS, MARCKSL1, MARVELD3, MCL1, MCM3, MCM5, MCM7, MDK, MEIS1, MEP1A, MGAT4B, MGLL, MGST1, MIDN, MIF, MIS18A, MIS18BP1, MISP, MKI67, MLEC, MLPH, MND1, MRPL51, MS4A12, MS4A8, MSLN, MT-ATP6, MT-CO1, MT-CO2, MT-CO3, MT-ND3, MT-ND4, MT-ND4L, MT-ND5, MUC12, MUC13, MUC4, MVP, MXD1, MXD3, MXI1, MYC, MYH14, MYH9, MYL12A, MYL12B, MYL6, MYLK, MYO15B, MYO5B, MZT2A, MZT2B, NAA38, NAAA, NACA, NAE1, NAP1L1, NASP, NBEAL1, NBPF14, NBPF19, NCAPD2, NDRG1, NDUFB2, NDUFB9, NEDD4L, NEK2, NEURL1, NEUROD1, NFIC, NHERF1, NHP2, NICOL1, NISCH, NKX2-2, NLRP1, NOP53, NOP56, NOTCH2, NPDC1, NPM1, NR2F6, NSD2, NUCB2, NUCKS1, NUCLEOLIN, NUDT1, NUDT4, NUSAP1, NXPE4, OAZ1, OLFM4, OPTN, ORC6, OSTF1, OTOP2, P2RX4, PA2G4, PABPC1, PAFAH1B3, PAG1, PAICS, PAM, PAPPA2, PAPSS2, PAQR8, PARM1, PAXX, PBK, PBLD, PCK1, PCLAF, PCNA, PCSK1, PCSK1N, PDCD4, PDCD6IP, PDE4C, PDLIM1, PDLIM2, PERP, PEX26, PFN2, PHGR1, PHLDA2, PHLPP2, PI3, PIGR, PIGZ, PINK1, PIP5K1B, PKIB, PKP3, PLA2G10, PLA2G2A, PLAC8, PLCD3, PLEKHJ1, PLK1, PLOD2, PLP2, PLS1, POLD2, POLD4, POLR2L, PPDPF, PPIA, PPM1G, PPP1CB, PPP1R14D, PPP2CB, PRAC1, PRAC2, PRAP1, PRC1, PRDX3, PRDX4, PRDX5, PRDX6, PROX1, PRPS2, PRR13, PRR15, PRR15L, PRSS23, PRSS3, PRSS8, PSCA, PSIP1, PTMA, PTMS, PTPRH, PTPRN2, PTPRO, PTTG1, PTTG1IP, PYCARD, PYGB, PYY, QPCT, RAB26, RAB27A, RAB3B, RAC1, RACGAP1, RACK1, RAD21, RAD51AP1, RAN, RANBP1, RAP1GAP, RARRES2, RASD1, RBBP7, RBM47, RCAN1, REP15, RETREG1, RETSAT, RFK, RFX3, RGMB, RGS10, RHOC, RHOF, RHOU, RHOV, RIMBP2, RIOK3, RNASE1, RNASEH2A, RNASEH2C, RPA3, RPL10, RPL10A, RPL11, RPL12, RPL13, RPL13A, RPL14, RPL15, RPL17, RPL18, RPL18A, RPL19, RPL21, RPL22, RPL23, RPL23A, RPL24, RPL26, RPL27, RPL27A, RPL28, RPL29, RPL3, RPL30, RPL31, RPL32, RPL34, RPL35, RPL35A, RPL36, RPL36A, RPL37, RPL37A, RPL38, RPL39, RPL4, RPL41, RPL5, RPL6, RPL7, RPL7A, RPL8, RPL9, RPLP0, RPLP1, RPLP2, RPS10, RPS11, RPS12, RPS13, RPS14, RPS15, RPS15A, RPS16, RPS17, RPS18, RPS19, RPS2, RPS20, RPS21, RPS23, RPS24, RPS25, RPS27, RPS27A, RPS28, RPS29, RPS3, RPS3A, RPS4X, RPS5, RPS6, RPS7, RPS8, RPS9, RPSA, RRM1, RRM2, RSL1D1, RSRP1, RTN4, S100A10, S100A11, S100A14, S100A16, S100A6, SAMHD1, SAT1, SCG2, SCG3, SCG5, SCGN, SCIN, SCNN1A, SCNN1B, SDCBP2, SEC11C, SELENBP1, SELENOK, SELENOM, SELENOP, SELENOW, SERBP1, SERINC2, SERPINA1, SET, SEZ6L2, SFN, SGO1, SGO2, SH3BGRL3, SH3KBP1, SHROOM1, SIRT6, SIVA1, SKA2, SLC12A2, SLC16A3, SLC16A9, SLC17A4, SLC20A1, SLC25A23, SLC25A5, SLC25A6, SLC26A2, SLC26A3, SLC40A1, SLC44A4, SLC4A4, SLC51B, SLC6A19, SLC6A8, SLPI, SMC1A, SMC2, SMC4, SMIM14, SMIM22, SMOC2, SMPDL3A, SNRPA, SNRPB, SNRPD1, SNRPE, SNRPF, SNRPG, SNRPN, SORL1, SOX4, SPATS2L, SPC24, SPC25, SPDEF, SPIB, SPINK1, SPINK4, SPINT1, SPINT2, SPPL2A, SPTBN1, SPTSSA, SQSTM1, SRI, SRSF2, SRSF3, SRSF5, SSR4, SSRP1, ST14, ST6GALNAC1, STAP2, STK24, STMN1, STX3, SULT1A1, SULT1A2, SULT1B1, SYCE1L, SYT13, TACC3, TAGLN2, TAX1BP3, TCF7L2, TDP2, TECR, TFDP1, TFF1, TFF3, TFPI, TGOLN2, TIMP1, TJP3, TK1, TMBIM1, TMBIM6, TMCO1, TMEM127, TMEM176A, TMEM176B, TMEM37, TMEM45B, TMEM54, TMEM59, TMEM97, TMIGD1, TMPO, TMPRSS2, TMPRSS4, TMSB10, TMSB4X, TNFRSF1A, TNFSF10, TNIP1, TOMM40, TOP2A, TPM1, TPM3, TPRN, TPSG1, TPX2, TRIM31, TRPM6, TSC22D1, TSPAN1, TSPAN13, TSPAN3, TSPAN8, TST, TTR, TUBA1A, TUBA1B, TUBA1C, TUBB, TUBB4B, TUFM, TUSC3, TXN, TXNIP, TYMS, UBC, UBE2C, UBE2S, UBE2T, UCN3, UCP2, UGP2, UNC5C, UQCR10, UQCR11, UQCRH, USP1, VAMP2, VAMP8, VAPA, VDR, VILL, VIPR1, VMP1, WEE1, WFDC2, XBP1, XDH, YBX1, ZBTB7B, ZG16, ZNF428, ZWINT

Column: JEM_20191130_TableS4.xlsx-progenitor_in_ileum-Unnamed_0
Caption: progenitors and HES1 and CDX2 for enterocyte progenitors; Fig. S3, D and E; and **Table S4**  Click here for additional data file
Genes (300): AADAC, ABCB1, ABCG2, ABO, ACE, ACE2, ACY3, ADIRF, AGPAT2, AGR3, AIG1, AKR1A1, AKR1B10, AKR1C1, AKR1C3, AKR7A3, ALDH1A1, ALDOB, AMN, ANPEP, ANXA13, ANXA4, AOC1, AP3S1, APOA1, APOA4, APOB, APOC3, AQP1, AQP3, ARHGDIG, ARL4A, ARLN, ARPC1B, ASCL2, ASS1, ATOX1, ATP1A1, B2M, BDH2, BIRC3, BLVRB, BTNL3, BTNL8, C11orf86, C17orf78, C1orf115, CALM1, CARD16, CASP1, CASP4, CBR1, CCL15, CCL25, CD68, CD74, CD82, CDCA7, CDHR2, CDHR5, CES2, CFDP1, CHN2, CHP2, CIDEB, CISD1, CLDN15, CLDN3, CLDN4, CLU, CMBL, CNDP2, CNN3, CPO, CPS1, CREB3L3, CRIP1, CRYL1, CYB5A, CYBRD1, CYP27A1, CYP2D6, CYP3A4, CYP3A5, CYP4F2, DDC, DEFA5, DEFA6, DEGS2, DGAT1, DHRS11, DHRS7, DMBT1, DNASE1, DPEP1, DPP4, EDF1, EDN1, EDN2, EMB, ENPEP, EPHX2, EPSTI1, ESPN, ETFB, EZR, FABP1, FABP2, FABP6, FAM151A, FAM3B, FBP1, FCGRT, FKBP5, FTH1, FTL, FUOM, G0S2, GCHFR, GDA, GLRX, GLS, GLYCTK, GNA11, GOLT1A, GPD1, GPR160, GPX4, GSTA1, GSTA2, GSTM4, GSTO1, GUCA2A, GUCA2B, HAAO, HADH, HADHA, HADHB, HEBP1, HLA-A, HLA-B, HLA-C, HLA-DMA, HLA-DMB, HLA-DQB1, HLA-DRA, HLA-DRB1, HLA-DRB5, HLA-F, HMGA1, HPGD, HSD17B11, HSD17B2, IL32, ISG15, ITM2B, KCNJ13, KHK, KLF6, KRT18, KRT19, KRT20, KRT8, LGALS2, LMO4, MAF, MALL, MALRD1, MAOA, MAOB, MDK, MEP1A, MGAM, MGST3, MISP, MLXIPL, MME, MPST, MS4A10, MS4A8, MT1F, MT1H, MT2A, MTTP, MUC17, MYH14, MYL12B, MYO1A, NAALADL1, NAPRT, NDRG1, NHERF1, NR1H4, OAT, OLFM4, OSR2, OTC, PBLD, PCK1, PCK2, PDK4, PDLIM1, PDLIM2, PDZK1, PEBP1, PEPD, PHGR1, PLAAT4, PLCB3, PLIN2, PLIN3, PLLP, PMP22, POR, PPP1R15A, PPP1R16A, PRAP1, PRDX1, PRR13, PRSS2, PRSS3, PSMB9, PSME2, PTGR1, RAMP1, RBP2, REEP6, REG1A, REG1B, REG3A, REG4, RGS2, RPS4Y1, RSRP1, RTN4, SAT1, SAT2, SBDS, SCIN, SDCBP2, SELENOP, SEMA3B, SERPINA1, SERPINB5, SERPINB6, SGK1, SI, SLC10A2, SLC12A2, SLC13A2, SLC15A1, SLC2A5, SLC37A4, SLC39A5, SLC3A1, SLC4A7, SLC51A, SLC51B, SLC5A1, SLC5A12, SLC67A1, SLC6A19, SLC7A7, SLC7A9, SMIM24, SMPDL3A, SOX6, SPINK1, SPINK4, SULT1A1, SULT1A2, SULT1E1, TCN2, TFPI, THOP1, TKFC, TM4SF20, TM4SF5, TM6SF2, TMC5, TMEM120A, TMEM176A, TMEM176B, TMEM220, TMEM25, TMEM253, TMEM256, TMEM37, TMEM41A, TMEM82, TMEM92, TMIGD1, TNNC2, TTC36, TUBB2A, USH1C, VDR, VIL1, XPNPEP2, ZFP36

Column: JEM_20191130_TableS4.xlsx-paneth-like_in_large_intestine-Unnamed_0
Caption: progenitors and HES1 and CDX2 for enterocyte progenitors; Fig. S3, D and E; and **Table S4**  Click here for additional data file
Genes (216): ABCC3, ACAT1, ACVRL1, ADH1C, AGR2, AIFM3, AK1, APP, ARF4, ATP2A3, ATP5MC1, ATP5MK, ATP6V0B, ATP8B1, B3GNT7, BACE2, BCAS1, BEX3, BIK, BOLA3, BSG, C12orf57, CA1, CA12, CA2, CA4, CA7, CAMK2N1, CAPN2, CCL20, CCL28, CD24, CD320, CD59, CD63, CD9, CEACAM5, CFTR, CHCHD10, CHLSN, CKAP4, CKB, COMMD6, COX5A, COXFA4L3, CREB3L1, CTSS, CXCL1, CXCL2, CXCL3, CYBA, CYCS, DCTPP1, DENND2A, DMAC1, DSTN, EBPL, ERN2, ETHE1, FABP5, FAM162A, FAM177A1, FAM3D, FCGBP, FXYD3, GDF15, GFPT1, GGH, GIPC1, GLUL, GMNN, GNAQ, GNPTAB, GOLM1, GPR15LG, GPT, GPX2, GRN, H2AJ, HIGD1A, HK2, HMGCS2, HNRNPAB, HOXB13, HSPB1, ID2, ID3, IER3, IGFBP2, IGFBP4, ITM2C, KCNN4, KCTD12, KLF4, LAMTOR4, LCN2, LDHB, LEFTY1, LGALS4, LGALS9, LITAF, LRATD1, MARCKS, MARCKSL1, MAZ, MGST1, MICOS10, MPC1, MRPL41, MT-ATP6, MT-ND1, MT-ND4, MT-ND4L, MUC1, MUC12, MUC4, MUC5B, MYB, NAA38, NANS, NDUFS5, NEU4, NHP2, NME1, NOX1, NPDC1, NUPR1, NXPE1, NXPE4, PADI2, PARM1, PDE4C, PFN1, PHB1, PI3, PIGR, PIGZ, PKIB, PLA2G10, PLA2G2A, PLCD3, PPDPF, PPP1R1B, PPP2R5E, PRAC1, PRDX5, PRDX6, PRKACB, PTP4A1, PYGB, QSOX1, RAB32, RABAC1, RARRES2, RHBDL2, RHOB, RNASET2, RNF186, RPL23, RPL4, RPL6, RPS16, RPS17, RPS6, RPS7, S100A10, S100A6, S100P, SATB2, SELENBP1, SELENOW, SERF2, SH3BGRL3, SH3KBP1, SLC26A2, SLC39A8, SLC44A4, SLC4A4, SLC9A2, SLPI, SMAGP, SMIM14, SNORC, SOD2, SOD3, SPINK5, SQOR, ST6GAL1, ST6GALNAC1, ST6GALNAC6, STARD10, SYNGR2, TCEA3, TCEAL9, TFCP2L1, TLE5, TMBIM4, TMED3, TMED9, TMEM123, TMEM141, TMEM54, TMEM59, TMSB4X, TRABD2A, TRPM4, TSPAN1, TSPO, UGDH, UGP2, UQCRB, UQCRH, VSIG2, WFDC2, WIPI1, ZG16B

Column: JEM_20191130_TableS4.xlsx-progenitor_in_colon-Unnamed_0
Caption: progenitors and HES1 and CDX2 for enterocyte progenitors; Fig. S3, D and E; and **Table S4**  Click here for additional data file
Genes (139): ACTB, ADH1C, APRT, ATP5F1C, ATP5MC1, BANF1, BIK, BSG, C1QBP, CA2, CCL20, CD24, CD59, CD9, CEACAM5, CFL1, CHCHD10, CLDN7, CLIC1, COX7A2L, COXFA4L3, CSTB, CXCL1, CXCL2, CXCL3, CYBA, CYCS, DBI, DCTPP1, DSTN, DYNLL1, EBPL, EIF5A, EIF5AL1, ERH, ESD, FABP1, FABP5, GGCT, GMDS, GMNN, GPR15LG, GPX2, GSTP1, GTF3A, H2AZ1, HINT1, HMGB1, HMGN1, HMGN2, HMGN3, HNRNPA1, HSP90AA1, HSP90AB1, HSPA1A, HSPD1, HSPE1, ID1, ID3, IER3, IFI27, IGFBP2, IMPDH2, LCN2, LDHA, LDHB, LGALS4, LGALS9, LSM4, MARCKSL1, MGST1, MLEC, MPC2, NFKBIA, NHP2, NICOL1, NME1, NPM1, OLFM4, PDIA6, PFN1, PHB1, PKIB, PLA2G2A, PLAC8, PLP2, POLR2K, PPA1, PPDPF, PPIA, PSME2, PTGES3, PTMA, PYCR1, RAC1, RACK1, RAN, RANBP1, RBM3, RPL13, RPL15, RPL18A, RPL3, RPL4, RPL7, RPS18, RPS4X, RPS4Y1, RPS6, RPS7, RPSA, S100A11, SDF2L1, SH3BGRL3, SLC25A39, SMAGP, SNRPG, SOD1, SQOR, SRI, SRP9, TAGLN2, TCEAL9, TCIM, TIMM10, TIMM13, TIMM8B, TMBIM4, TMEM54, TMSB4X, TOMM22, TOMM40, TPM1, TSPAN8, TSPO, TUBB, URAD, VDAC1, YBX1

Column: JEM_20191130_TableS4.xlsx-progenitor_in_rectum-Unnamed_0
Caption: progenitors and HES1 and CDX2 for enterocyte progenitors; Fig. S3, D and E; and **Table S4**  Click here for additional data file
Genes (132): ACVRL1, AHCYL2, AHNAK, AK1, APP, ARF4, ARHGAP44, ARSD, ATP10B, ATP2A3, ATP8B1, B3GALT5, B3GNT7, BRI3, C19orf33, CA1, CA2, CAMK2N1, CD177, CDH1, CDHR1, CFTR, CKB, CLDN8, CLSTN1, CLTC, CNFN, CPM, CREB3L1, CTSS, EGR1, EPB41L4B, FAM3C, FAM3D, FOSB, FOXP1, FXYD3, GAS6, GDF15, GFPT1, GNAQ, GNPTAB, GOLM1, GPA33, GRN, HEPH, HES1, HLA-G, HMGCS2, HOXB13, ID2, IRF2BP2, ITLN1, ITM2C, KCTD12, KLF4, KLF5, LEFTY1, LGALS2, LRATD1, MARCKS, MAZ, MT-ATP6, MT-CO3, MT-ND1, MT-ND2, MT-ND3, MT-ND4, MT-ND4L, MUC1, MUC12, MUC13, MUC4, MUC5B, NPDC1, NPTN, NR4A1, NUPR1, NXPE1, NXPE4, PADI2, PARM1, PCK1, PDCD4, PIGR, PIGZ, PLCD3, PPP1R12B, PPP2R5E, PRAC1, PRKACB, PSAP, PTMS, PTP4A2, PTPRF, PYGB, PYY, QPRT, QSOX1, RARRES2, RHOB, RNASE1, S100A10, S100P, SELENBP1, SEMA4G, SERINC5, SLC26A2, SLC28A2, SLC39A8, SLC44A1, SLC44A4, SLC4A4, SLC60A1, SLPI, SMIM14, SOD3, SPINK5, SPON1, ST6GAL1, ST6GALNAC1, ST6GALNAC6, STARD10, TFCP2L1, TFF1, TIMP1, TLE5, TXNIP, VSIG2, WFDC2, ZG16B, ZKSCAN1
